Paper: PMC7821166 (part 1 of 3)
Source: Rummagene, which extracts columns of genes from supplementary tables. Genes are given as human symbols even where the study used another organism, and not in the table's order.

Column: Table_2.xlsx-Upregulated_Genes-Unnamed_0
Caption: top 100 upregulated and downregulated genes shown in Figure 1B ( Figure 1B and **Supplementary Table S2**)  Click here for additional data file
Genes (2478): CCNJL MATK RABGAP1L MCTP1 CYBC1 TRPA1 RFTN1 CHMP7 LBR MAP4K2 HORMAD1 NCAPH RHOF CD200R1 TNIP3 ZNF101 FCRL6 CXorf65 AMPD3 CENPM CASP1 KLHDC7B ZC3H4 PDE7A HJURP ZNF318 SUCNR1 GEMIN7 FSCN1 ELFN2 NFKB2 PPP1R9B NECAP2 NCK1 WDR82 DMTF1 TIFAB PTGER2 C6orf47 NUGGC GPR82 EHBP1L1 CIMAP1B IFI27 USP11 C1orf216 ZNF224 GPR52 TICRR PASK MORN3 ZMAT3 RBP5 VARS1 TTC39B RNASEK ADAM19 KLHL6 MX1 OPRL1 ZC3H12D HOXB3 OPTN STAT5A RASA3 ASXL1 ACAA2 MYBL2 NR1H3 GINS3 DHX34 NEK2 WNT10A TOR2A RASAL3 IRF3 TNFRSF9 XKRX LRRC15 LAT2 CDH2 PARP4 ZBED2 TRDMT1 NPHS1 IP6K2 IL9R PNPLA6 SPOUT1 IL17REL CSGALNACT2 IRF7 CCR5 FCGR1A JAK3 TGFB1 ARRDC2 GRAP ZNF740 CD33 GLCCI1 RBL1 ZWILCH TMEM244 NCAPG2 PRKCD SUSD2 ENPP2 NCR1 CMTM1 GPR19 TSPAN11 CCNB1 CAPG CPVL H4C9 CDC42SE2 IL2RA TENT5C HERC1 ARSB H2BC13 ADAR C1QB CAMK1D TP53INP1 ABCC4 KIF20A TPGS2 SYMPK SECTM1 CDC42EP3 HLA-E INPP4A JPT1 TLR6 PDCD1 NIBAN3 IGF2BP3 RNF213 TVP23A MVB12B SH2D1A CCL2 GRIPAP1 CHRNA6 GNLY GPR132 HMMR FSD1L CD207 NRM NPPC GCNT4 SH2D3C LAP3 CDCA4 C1orf54 MVP RAD54L HHEX RAB30 RIPK3 WDHD1 CDC20 ELL SPP1 ALPK2 DEDD2 RIGI ZYG11A ATP8A1 TRAT1 GLMN ITGB7 TMEM176A CLSTN3 GPRIN3 CD3E FDXACB1 ALOX5AP LGMN TINF2 EPSTI1 H2AC12 IGFBP7 CD79A MAP4K4 KLF6 ZBP1 TFB1M GSDMB SLCO5A1 BATF2 DNASE1 IFI27L1 MTHFD1L TBCC LRRC25 GINS1 FASLG ZBTB25 C3AR1 PRMT2IP SLC9B2 KRABD4 PCNX1 PSMA8 AP1M1 OPN3 TBC1D10C HARS2 KDM5A CDKN1B ZNF513 RAB39B GLA KIF22 UCP2 FLT3LG FNDC10 MAN2B1 ARL10 SYK PTPN6 EBI3 SLC16A3 ZMIZ2 NETO2 ABCC2 PAN2 ATF7IP KLF2 MS4A4A C1orf162 PPM1F SLCO1A2 PSRC1 FEN1 ELMO1 ATG7 SEMA7A PHACTR1 SLX4IP GBP1 TPTE2 H3C12 SKA1 PKHD1 ARHGAP45 WWC3 B3GALT6 RASSF4 VPS13C TUBA1A JAK2 RINL SIGLEC10 CEP85 CDCA5 CHD2 H4C12 RASGEF1A RBM15 CNPY3 CYRIA H2AC15 MCUB CBL NFATC2 CCL13 FBXO44 CBLB RBM6 CX3CL1 VIPR2 LCP1 PDE6G FUT7 TOP2A FPR1 P2RY8 MAP3K14 CCR6 CHST15 AP3M2 MAD2L1 LPXN IL6R KCNJ10 B2M CCDC88C MS4A6A TOX CKAP2 RUBCNL TSHR NEMP1 PARP1 HROB TBXAS1 ITGAD GLIPR2 TLN1 GPR84 CERS5 CXCL10 BMP8A SGO1 ITGB2 SLC2A5 TNFAIP3 DENND2D DUSP5 DNASE1L3 FBXL19 GIMAP6 EHD3 PATL2 MYC PLAAT4 SEC31B TNFAIP2 STAT2 LRRC56 RCC2 STARD5 LPCAT4 ZNF80 DOK2 TMEM107 LIMD2 ARHGEF1 PHYKPL MRNIP RNF166 BTG1 TPST2 TIPE2 CGAS OXLD1 TTK CALHM6 DAPP1 SAMD14 CORO7 H3C3 ZFP92 CR1 BOP1 KNTC1 CLIC5 MICB EML3 KDM2A CD4 KBTBD8 H2BC14 PLEK SEMA4D NLRP1 VNN2 KLHL14 IFITM2 CCR7 MNDA C3 LYSMD2 CAPN3 LTA ARHGAP17 TMC6 TRIM56 CRIP3 CLDN15 SNX10 TNFSF8 PDE6B PSME1 RAPGEF1 FOXM1 SLC15A4 PTPRC CD1C VPREB3 MYB PLCG1 SASH3 XRN1 CD300C NDC80 PTGIR HS3ST3A1 CENPK ADAM17 TP53 CD226 RPS6KA4 DAXX C21orf91 RASSF5 MUS81 TRAF1 RELT ENO3 CD180 CRTAM P2RY13 CRIP1 GPR85 RGS16 CUL9 PITPNM1 ZBTB24 CKAP2L PIK3C2B EDEM1 TTC13 LRRC61 ANKRD44 CD163L1 LYN CTSW DCLRE1B AGAP2 HOXC4 CARMIL3 CD244 RGS14 FCHO1 PARP3 HAPLN3 PAOX ERG CUBN CD28 RASSF2 JSRP1 AHR DDX28 ZNF580 CIT WDR33 MAGEA4 LEPROTL1 TBC1D9 PAX5 PARP6 UHRF1 SWSAP1 RANGAP1 RALY ZFP82 BAZ2A ACKR1 GNGT2 ACAP1 NCF1 MTG1 DYSF MTFP1 SIT1 LOXL2 MCL1 RAB11FIP4 RECQL HLA-F NRIP2 IKZF1 EOMES PDCD1LG2 AAK1 SPOCK2 STAMBPL1 MEF2C PGF MYD88 RNF122 HTRA4 OSCAR RGS18 SLC29A3 ASPN IKBKE GIMAP1 PAPPA FGD3 CBLN3 BRSK1 MMP1 BATF RHBDF2 SIRPB2 TCF3 CCDC170 PSMA7 RAB32 CLMB MAP7D1 NT5C3A KHNYN PDCD11 CHSY3 APOBEC3H CD19 MAP3K5 MAP3K8 ROBO1 SNX8 MBP ZBTB49 SH2D1B ATP8B2 IRAG2 EVL OR6A2 ATP10D H2AC13 NINJ2 BMP2K LIMS1 WDFY4 TCF7 SRGN SCML4 H2BC3 CDCA8 TBCB IL4I1 EPG5 FMNL2 ARPC1B DIPK1A CCNA2 GUCY2C KDM4C ZSWIM3 CD247 PRAG1 IFI27L2 SIGLEC6 MTMR1 CCR3 APOE PTPN7 ENTR1 CLEC2B CDC25C AKAP17A SHFL IL12B GPR55 H2AC21 KLRK1 MCM3 TAGAP H3C13 DCP2 PLGRKT CD40LG BAX CD7 TDO2 ZNF75D IL1R2 DDX39A BID WARS1 SLAMF6 SART3 RMI2 HAVCR1 LZTS1 L3MBTL3 PLA2G4C ARHGEF6 CD22 PCDH17 RSAD2 LAT CCL4L1 C1QA BORA UBASH3A PLCL2 TNFAIP8 IL6 MSN PLEKHG1 FPR3 FBXO46 MAPK11 DISC1 PSMB10 TFEC CNTRL PTPRO RGL1 LNPEP HLA-DRB1 EXOC3L4 PLEKHA8 ZNF583 CR1L ANKRD33B NCF2 CHEK1 BORCS6 GADD45B TOX2 H4C13 LAIR2 MKI67 PPM1M MACROH2A2 TLE4 LST1 KIF23 VNN1 HENMT1 GSDMD JADE2 SHKBP1 PPOX HMSD H3C2 KCNK10 SYNPO PARP8 OTOF MYO18A OGFOD2 CCNB2 TRABD2A PAG1 GZMH UTS2B CD74 IL1B C5AR2 ZNF490 H2AX TESPA1 TUT4 PIF1 SULF1 RNF31 GPX1 CNTN2 ABI3 GPR171 ZBTB46 LPIN2 CCL3 HLA-DQA2 UBD OAS3 VAMP5 CENPA ABCA7 ZNF276 PLXNC1 LMNB2 ZNF793 CD96 NLRC4 MCM5 MYCBP2 CDCA7 NFAM1 BTN3A2 LINS1 TRAF3 STAP1 GPR34 BMAL1 SLCO2A1 CMTR1 AMIGO2 CCDC88A LY96 RASGEF1B MAP7D2 SCIMP CCL20 ASPM SRGAP2B SLFN5 PXK TXK ARPC2 TPP2 ATP8A2 SPC24 CYBB AIM2 LRRK1 KCNAB3 TNFRSF10D GIMAP5 KLHL5 NRROS LILRB3 FBXO41 LILRA4 POLR1H LY6D HLA-DPA1 ZC3H10 RIPOR2 SKIC2 CYSLTR2 DENND4B ZNF215 SNN TAP1 FCRLA ROCK1 R3HDM1 WDR89 CHGB SCLT1 ANTXR2 TNIP2 BIRC3 ORC6 GCK WDR4 CCDC28B TMEM169 PIK3R6 IFFO1 TUBB H4C1 FBXO6 NEU3 PBX2 CEP170 EDARADD SLCO3A1 CDH24 TPX2 ADAP2 SPAG5 CDHR1 VAMP1 IL17RA FAS TBX21 ZCCHC18 CDKN2D TSPAN32 COLGALT1 MTFR2 NCR3 RAD52 RIN3 ITK ENO2 NYAP2 FERMT3 RUNX3 GNG2 TNFRSF4 LRRC4 DBNL SELPLG APOBEC3D NRP2 PRDM1 FCGR2A ST3GAL2 HELB ABCD4 PHF12 PTPRE NBEAL2 CLEC12A CYP2C8 MCF2L2 ZNF182 ARHGAP25 KIF14 RGS1 MAPK12 AGTPBP1 GPSM3 CENPH CCRL2 CC2D1B SETX FOLR2 RHPN1 TYK2 CMTM3 ARAP1 ENTPD1 DHX37 BMF RESF1 TTL TNFRSF8 PUS1 CCDC150 BARD1 SELE TNFSF13B POU2F2 DNHD1 LIG1 KLHL22 UTRN C19orf38 SLAMF1 TTC24 NUDT1 TXNDC5 PLA2G15 ANXA2R TAF1A JAK1 PTGS1 TIA1 KCNN3 MAF ARSA TRIM22 CXCL9 SCG5 EFTUD2 USP6 INSL3 DYRK2 ARNT2 PPP6R1 XRCC3 DCAF15 PPP2R2B HLA-A MAP2K6 POU3F1 DOCK8 HK3 ITGA4 TNFRSF25 AIF1 APOL2 ZNF366 VPS33A KCNA3 AKNA PPP3CC TMEM131L BICD1 TUBA1B DHRS9 MIF4GD IL27RA NRXN2 PTGDR IFIT3 GNAI2 CD163 MMP11 IL15 MEFV DEPDC1B IL10 EGR2 GIPR STK17B ADPGK GZMK C4orf50 DAB2 SCO2 HLA-DOB PPP1R10 VAV1 CYB561A3 CCL4 MMP25 TUBB3 CTC1 GZMB PLK4 TIMD4 MGAT3 SMCHD1 JAML JUNB MFHAS1 PRKX HLA-DRB5 TONSL SPHK2 CASP10 CSF3R RPS19 CDKN1A ITGA11 CRACD ZFP36 KCTD17 ATXN1 BANK1 PBX4 IPCEF1 SERPINB8 ARID5B ADAMTS4 SAA4 FKBP15 FCGR2C DCC AIP ZMYND15 TK1 SKAP1 WASHC2C AP5Z1 PSTPIP2 DPYD FCAMR DDHD1 NLRP3 CD52 SIGIRR CDC45 RNF44 FCRL2 ZNF169 CARMIL2 OMG BLNK CNR1 KRI1 KCNA2 MSL3 NELL2 AKAP5 CCL22 HVCN1 TANK NOS3 TTBK2 C12orf42 CLEC4E COL9A2 KIF21B CFAP54 PIEZO1 NDST2 ELK4 CMTM7 ZBTB39 KHDRBS2 TIGD1 TRIM61 MTF2 THEMIS H2BC5 KCNAB2 BAK1 TMEM140 LGALS2 PTTG2 POC5 FLI1 IL12RB1 MBOAT1 POLA2 SMARCAL1 CYLD STMN1 IL3RA CNN2 MAD2L2 FGF11 MYBPC1 CDT1 HSPBAP1 MYBL1 IFIT2 SLX4 PCLAF DPEP1 IRF9 PRAME SH3BP2 DPEP2 SFMBT2 PHF19 TYMS FANCB IL2 DUSP2 MAT2B ARID3B IRF4 H2BC9 STK17A TLR10 APOBEC3G FBLN7 NEIL3 LPCAT1 TMCC2 SAA1 BTN3A3 MUC13 TOP3B MUSK FANCI PRKCG GJD3 TNFRSF1B C6orf62 SOCS3 TDP1 TRIM25 NLRC3 TPP1 SIGLEC9 CTDP1 CDC14A XAF1 GIMAP7 REC8 FOS TRIM59 CFB PHTF2 MYO9B HTRA2 ARHGAP24 ISG15 PECAM1 DTHD1 EID2B SBNO2 IGFL2 RASGRP1 PLVAP TNXB PTTG1 ZNF683 SAMD3 TGFBR2 CLIC2 ZNF736 SNX22 HIKESHI DUSP18 WNT10B BACH2 ITGAL EZH2 BST2 CIP2A CEP135 MMP9 ACIN1 MILR1 IGLL5 OGT ZFP69 NEMP2 DOK1 KMT2A FCHSD2 RAP2B MICAL3 AKR1B1 TMEM272 IFI44L TARS2 CHFR SETDB1 CD48 SLAMF8 STK4 LYL1 DCLRE1C H4C11 COLQ BCL2L14 SH2B3 STX4 VDR APOBEC3F CMPK2 TSEN54 UBXN11 HOXA1 CLEC6A TWF2 MARCKS SOD2 IER2 EVI2B CTLA4 NKG7 ST18 ARPC5 MDN1 MALT1 LIX1L CD300A PARP14 IL18RAP GPR174 CSF2RA ADAM12 AP4B1 CYTH4 RAMP3 NFATC2IP HSF5 CEP250 SAA2 MTMR9 ZNF558 TRAM2 HIVEP2 CCR8 UBASH3B C1QTNF6 STK10 C1QC SLC41A1 CPNE7 CLEC4C IL16 TNFSF14 H3C7 PGS1 NR5A2 GADD45A DHX58 SLAMF7 CEP128 GINS4 CDK14 DEF6 CD274 SERPINB9 RAC2 GPNMB PSTPIP1 CCNL1 ITGAM ARL11 SLC1A3 FILIP1L TLE3 UHRF2 COL4A3 CD83 SLC6A12 AFF2 CD3G RHOH LOC728392 TARP ATP1A4 KCTD7 SKP2 PROCA1 RECQL4 ICAM2 ZGLP1 BUB1B LILRB4 KIF18A AICDA ITM2C TRIM38 TRIB2 EMP3 PILRA LILRB2 PGGHG CD86 CLIP2 CERKL ICAM4 SLFN12L LRRTM2 TMSB4X FAM194C NUP85 FCER1G STEAP1B VSIR SLC17A9 ZC3H12A CALCR SMC4 CSNK1G2 TRIM21 IL18BP SLC25A19 CENPP PHF21A LIPA KCNIP1 RBCK1 USF1 RNF216 DGKA NUF2 TCIRG1 GIMAP8 GMIP VCAM1 SLF1 CCR1 GAB3 GCH1 ATP8B4 GZMA GCSAM SMG1 ATP2B4 PLCH1 TRAPPC14 CFP ZNF319 SSH2 APLNR BIRC5 ANKRD10 HAO2 KCNMB3 NUAK2 IL21 STRIP2 TOR4A DERL3 SP100 MOB3A AMPD2 BTG2 TACC3 NLRP14 INPP5B H2AC17 ABHD15 IFIH1 MYO1F ADAMTS6 CD101 FN1 RAB39A PTPN22 PAQR8 IL18 DAZL LY86 ZBTB40 MED15 RALGDS BICDL1 H2AC8 S1PR4 DPEP3 CDH5 SLC18A1 E2F7 USP28 NUP93 ADAT2 UBE2S ASF1B PARP12 IL12A CPXM1 SDC1 ZNF786 LSP1 DTX3L DPPA4 ITPRIP FMNL1 SARDH MX2 PLEKHA2 POLQ NFKBIA HMGA1 IGSF6 RBM12B PRKDC ARHGAP11B EGR1 PRDM8 SKA3 CLSPN C19orf25 ITGA8 PRR3 CKLF PIK3R5 GTSF1L PLCG2 HASPIN E2F5 POLR2G JAKMIP2 CLEC7A ULK3 MGME1 STMN3 SDC3 AKIRIN2 S100PBP EMID1 CDKN3 CD40 RAPGEF6 MKNK1 PRC1 PSME2 GPR137B RBMXL2 FCRL3 MTMR14 CHIT1 FCRL5 GPR141 CCDC141 ZNF821 LY75 CR2 LAPTM5 ICOS CDCA2 CARD11 ERAP1 LGI2 CD6 POLM ANKMY1 GIMAP4 IKBKB FUS KCTD12 NCF4 UBA7 CD8B ZNF671 BCL2L11 VILL IFNG MMP12 TMEM51 GFRA2 RRM2 MPEG1 GRAMD1B HCLS1 GLYCTK SLC2A6 SAP25 LILRA5 GIMAP2 KLF10 KIF19 ZWINT SH3BP1 FOXP3 NT5C RBM38 CCL25 CFLAR DENND1C CHI3L1 E2F1 MEOX2 CD5 TM6SF1 CXCL11 SLC2A3 BLK SIPA1 ACTB C16orf54 EGR3 CHST2 SLA CCDC88B SH3KBP1 OXNAD1 DCANP1 PMCH SYNRG CDC25B NABP1 TNFRSF14 FYB1 CELF2 WAS ARHGAP30 DZIP3 IFNE TPK1 PTP4A3 MAFB PCNX2 MYH9 OGFR KIFC1 CPXM2 SMIM29 ARMH1 AOC2 MELK NXF1 ZNF862 ST6GALNAC4 PLSCR1 H2AC14 IRF8 CXorf38 N4BP2L1 CYBA H2BC11 CSF1R GAB2 TREML2 MAD1L1 PLAU SAMD9 PARVB OTULINL REL ASAP1 RAB37 TMEM156 HLA-B KLRG1 APOL1 CD300LB RGL4 CD53 ARHGEF18 GM2A OTOA RFX5 CCDC69 GIT2 PIEZO2 THY1 AKAP13 FAM131B PMAIP1 PLA1A PTPN1 H4C6 RAD51AP1 CCL8 ELK3 NXPE3 SP140L AARS2 FPR2 REM1 ELF4 JAKMIP1 TXLNB KDM2B H2AC4 FCRL1 VWA7 H3C8 ADAP1 ETV7 TMEM39B SLC20A1 GRK3 ZNF592 TCF19 TEDC1 SHCBP1 MTHFR PIK3CD PARPBP THEMIS2 GGA2 IKZF3 U2AF1L4 LBH GZMM DUS2 MEP1A TMSB10 DDIAS FAM111A XRCC1 TMEM102 CHAC1 VIM SLC9A9 TNFRSF13C HPS3 CSK PCED1B CENPU HIP1 SERPINA9 PPP1R18 METTL17 PSENEN NPL RUMY2 CARD9 GAPT IL4R STRIP1 HDAC10 APEX2 TNFSF11 PRDM15 RACGAP1 XPO6 GPR65 MXD3 GON4L TMEM119 CHST11 PVRIG SMAD7 TYMP ZNF792 FAM111B AMDHD2 CCM2 EXOG C1S TRAF5 TMEM26 SH2D2A ZBTB32 OTULIN PTCRA BBLN RGS19 CYFIP2 AGER MAST3 SLC26A4 CXCR4 MCM6 TENM4 ASPHD2 CCN4 IDO1 ANLN TMIGD2 HTT MS4A7 RHBDD1 WDR81 NFKBIE TNFRSF13B GRK6 ADGRE2 STX1B ADD2 HERC5 UVRAG SERPINI2 H1-2 ADARB1 CYSLTR1 ATF7IP2 AQP9 BBC3 TRIM66 CRLF3 TOPBP1 PLD4 ZFYVE26 SPAG4 PHLPP2 ESYT1 PHTF1 NUP62 ARHGAP9 UNC13D ISG20 ANKFY1 RHEBL1 DNAH2 H3C4 UNC93B1 KIF18B RAB42 DTL TCL1A BIN2 XPC CPA5 TRRAP CD69 TASL TNFRSF10B KIF2A PACC1 PACSIN1 GRK2 APBB1IP SAMHD1 TLR9 HLA-DPB1 LILRA1 H2BC18 E2F3 HDAC9 LY9 BTN2A2 KIFC2 SYT11 OSBPL11 CD68 HOXB2 CNTNAP4 HACD4 LAX1 TAMM41 CASS4 RNF207 CD2 ALOX5 ADAMTS14 XCR1 FAM53B FGD2 CDC7 ARRB2 CCDC18 CASP8 INO80E TFEB UBE2T ITGAE KRABD5 TGM2 TGIF2 SLC38A9 APOL3 SH2B2 ARID5A PRKD2 CXCR5 BMI1 TFRC FCN1 WIPF1 PIMREG UBE2L6 CARD16 CXCR3 PRXL2B ANKLE1 IL32 PTPRR PIM2 WDR91 RNF149 SV2B IRF1 STX11 GRAP2 C3orf80 AURKA CD93 CSF2RB SDS FGL2 TMEM200A ADA NR3C1 AMZ1 CD72 SERTAD1 ADRB2 C2CD3 TMPO TRMT1 IFI16 MZB1 SLC5A6 CENPI MS4A1 TIMELESS TFR2 TRIB1 ADAM23 SPN SP4 STARD8 GLIPR1 DOK3 CCL5 SF3B3 ICAM3 RASGRP2 CDAN1 DEPDC5 EHD1 NCAPD2 GBP4 CLEC2D SLC38A5 ARAP2 KIF2C CLEC4A SHISAL2A LAIR1 RTKN2 TMEM86B ADCY7 RUFY4 HDAC6 LMNB1 KLKB1 IL2RB CD300LF TEP1 TMEM176B SIRPG SLC15A3 AOAH SPNS2 H2AC16 PAXX PKIG FNBP1 LCN10 GRB2 DDX60 OR13A1 PCED1A VAC14 DENND6B TIAM1 DUSP22 TLR8 GPR176 POLG LRRC55 RAB3C DNMT3A ACSL6 GPR18 FAM24B PARVG ARHGAP22 SLC7A6 ENOX2 SOCS1 ZNFX1 CUX2 ARRDC5 HAVCR2 ZNF274 IQGAP3 RAB31 BEND4 PCNT SH3BGRL3 ADGRG5 SLC24A4 MRTFA IL12RB2 KIF15 GP1BA TRIM14 TBC1D2B ZBTB48 PARP15 GLS SKAP2 PRKCQ SCN3A PML ORC1 TRERF1 LCP2 ITIH4 MAN1A1 ZNF335 ARHGAP31 SDK2 SH3TC1 HLA-DRA ABCB8 NIN ABLIM3 PYHIN1 CH25H STX7 MEI1 ZKSCAN4 GHRL SULF2 SLC3A2 EXO1 TCF4 H1-5 CDK1 ADORA2A FGD6 BFSP2 IFI35 FANCG DRAM1 C1R BCL11B SETDB2 FANCD2 STAT4 CXCL13 CEP55 TANGO2 GFI1 RANGRF ZFYVE28 WDR54 RNASE6 DOCK10 DIAPH3 AP1S2 ZNF267 LETM2 KCNJ5 BRCA2 LDLRAD4 PRKCB MR1 CD37 LAG3 BASP1 MEOX1 PLEKHF2 IL18R1 SSBP4 GJA3 NBPF12 CLEC4D ORAI2 PPP2R3B CENPF PIM1 HOXB4 TNK2 PROX2 PTK2B PRXL2C PGP IL21R FLNA GARRE1 PRR14 TAB1 RAD51D TMEM163 SPIB PSIP1 NCAPG FBH1 GPRIN1 SMIM43 CCDC50 SNX20 MBNL1 APAF1 KMO BUB1 SSH1 FCMR PARP9 SP140 GBP5 CCL19 PREX1 HCST DEPDC1 TRAFD1 GYPC C18orf54 CABIN1 CLEC1A DOCK11 HMOX1 LRRC8C C17orf67 CCDC142 SCGB2A2 PLEKHG2 PLA2G2D PLEKHG7 SP110 RAB8B TRA2A ATM SAMD9L IRF5 LOXL1 TYSND1 SLA2 SAMSN1 ALDH5A1 CPAP GJA4 NPHP4 KIF20B TRABD MCM4 CAMK4 OR1J2 CORO1A FANCA FCGR2B NUP210 LYST SLC6A16 VWF THAP11 DDX11 FLT3 TAS2R5 RENBP DDX60L NETO1 S1PR1 SUSD3 ADAM22 CTSS ZFAT MYO7A ATP13A1 ANP32E GPR155 TRPM2 CD27 TTC31 MREG BCL2 SIGLEC7 LRCH4 CCR4 CD70 CCR2 H3C11 HSD17B7 ZNF367 SLC25A35 FAAP24 PNP BMP6 GEM COTL1 ANO9 ATG16L2 PLXND1 PLEKHO1 RTL3 POPDC2 RAD51 LEF1 POGLUT1 ART4 PBK TIPE1 RABL2A SLC8A1 TNIP1 SCGB1D2 GPR68 EHD4 ABCD2 HAUS8 SOWAHD TMEM154 BTN3A1 H2BC17 OR52N4 ERAP2 KPNA2 RIC1 EAF2 SFXN5 EMB CHRNA1 TMEM86A NFE2L3 CD38 DNAH1 LCK GABRR2 MYO1G C1QTNF9 MIXL1 CYB5R4 IFITM1 FXYD5 SYNGR3 TMEM106A RUBCN IL2RG UNC13A HLA-DOA LIME1 ZNF300 STK11IP TRAF3IP3 CKS2 SLC16A1 HMCES GAS2L3 APOBEC3C ARPC4 PLP2 LILRB1 GTSE1 SPC25 HLX BTK EED ST8SIA1 IFITM3 FNBP4 PPCDC HELZ2 MIIP STING1 ALDH16A1 ANKDD1A DHX16 P2RX5 SIGLEC14 APOBEC3B COL4A4 TMC8 ST8SIA4 ADA2 PLA2G7 TMEM273 CCL21 SLFN11 CD84 CPNE1 SFRP4 GPR35 PPP1R16B SYNJ1 UPP1 PIP4K2A MAL IRAK4 TTF2 RCSD1 GPR183 IMPG2 STARD3 OR1B1 MSC SSTR2 E2F2 FHOD1 BANP SNAI3 KNL1 ETS1 APOL6 COXFA4L3 LPAR5 NME8 USP6NL ATXN7 TRIP13 CARD8 KLHL3 CCL17 CCND3 TCEANC2 TAP2 SORCS2 EPOP ARL4C P2RX1 TAPBP LUC7L CNTNAP2 RNF19B ERCC6L COL18A1 AP1G2 SEL1L CETP TRIM69 ATXN7L2 SELL ACOXL NLRC5 PRR11 ARID3A HLA-C USP20 RGS3 HERC6 COL19A1 ANXA6 ZAP70 STAG3 LY6E ACSL5 WNT16 SDK1 CTSC IRAK2 POU2AF1 AFG2A ESR2 H2AC7 FCAR CNR2 TTYH2 ARHGEF2 HELLS PPP1R15A CEMIP NEK9 GPA33 RELB C11orf21 ATAD5 ANGPTL6 NOL4 DNAH8 LAMP3 SERPINE1 SLCO2B1 MED22 TOR3A STAR PI4K2A FMNL3 TNR ANK1 ZEB2 PARP11 PYCARD CD8A SLC12A6 P2RX7 SLC12A3 ID3 CDK5R1 LGALS9 NUSAP1 ZGPAT ARHGAP15 HLA-G ARMH2 RCBTB1 OASL STRA6 MBD1 KCNK17 APOC1 TTC16 ZNF831 VOPP1 IFI30 FCRL4 P2RY6 UCP3 CD200 YPEL1 DLGAP5 H2AC11 SPDL1 EWSR1 CENPE CD300E ZBTB37 CLASP1 PTPRCAP OAS2 PLK3 H3C10 TAS2R60 CDIP1 SHISA5 RALGPS2 SH3BP5 SLFN12 BTLA E2F8 C2 PARP10 BHLHE22 H1-10 PIK3CG RNF34 VASH1 CASP2 PI3 DENND5B H1-3 IL10RA PLK1 ICOSLG RBM14 MYO7B PNOC ESCO2 CPNE5 CD1B TRAF2 BTN2A1 FAM78A FRYL ZBTB17 KSR1 PCSK7 TRANK1 BRIP1 COL22A1 FUOM PSMB8 MICAL1 PFN1 RAB33A TRPM6 HLA-DQA1 IL22RA2 FRZB TROAP CALHM2 ABCB4 SGTB RNF19A DGKZ IL1RN RSKR CYTH1 BATF3 ICAM1 CD1A GNA13 CD3D H2BC26 CHN1 CMKLR1 DOC2B PTGDS TLR7 METTL8 MDM4 AMER2 POLH RHOBTB2 HEXA ARHGDIB DIAPH1 SLC25A53 BCL2A1 LIPG SPNS3 GTSF1 EPHB2 KIF4A TCOF1 CIROZ IL7R CCDC97 FAABTP UPB1 UBE2C CLEC17A FAM117A ADRA2A PABPC1L PRF1 OAS1 ADAMDEC1 RAB29 ADCK5 NCOA3 IER5 FCER2 LTB PM20D1 OSBPL3 ASB3 KLF12 DNAH11 AURKB CEACAM21 MFNG IFNAR2 HCN2 NFKB1 THOC6 KRT2 IL7 ARHGAP11A SCARF1 CLNK CYP2S1 MYO5A NPC2 HFE CDX1 MAP4K1 NAIP GNB5 TSPAN7 CYTIP NMI CD1E QPRT DCK ZNF804A SLC35B4 DNMT1 LOC101928044 CDH11 ASB2 CACNA1F E2F4 GMFG RHOG KIF11 SPI1 ABHD4 ENG HLA-DMB POMC STAC3 CD1D AP1S3 CYRIB LOC728743 APBA2 ZNF641 TNFRSF10A HPCAL4 ABCC1 PDK1 MXRA5 SLC7A7 TIGIT CDCA3 MMP7 HSH2D NFYA RADX KYNU ERP27 CELSR3 RCL1 PSMB9 HCK DSE LMO2 PTAFR TMEM229B IGFLR1 ACOT7 SFI1 ITGAX LRP8 SELP CLEC10A TNFSF4 MCM7 LMBR1L TNFSF9 GGA3 CTU2 INPP4B CDKN2A DOCK2 CST7 TEPSIN IFI44 IL15RA IDO2 EVI2A TRPV2 HMGN4 ESPL1 MOB1A EFHD2 ADAM8 TACR1 TNF MCOLN2 ESAM TNFRSF18 POLG2 UBXN1 CLCN7 NOTCH3 TUBGCP6 NPFFR2 MAP3K3 P2RY10 GBP2 FOSB CTSE GPR33 PAPLN APOBR SAMD11 S1PR3 ZBTB12 SLC16A6 TATDN2 HGF CTRL TMX3 HLA-DQB2 IL23A QSOX2 SMAP2 C5AR1 ZNF707 TYROBP H3C1 DPP9 MAPKAPK2 CIITA CD80 PALD1 KLRB1 SYNDIG1 SPIC FCHSD1 PLAC8 LTB4R STAT1 SPATA13 CAD ADCY1 FGR FUT8 ALPK1 ARHGAP4 TNC NCKAP1L TLR1 PLEKHO2 POLD1 GPR25 PLCB2 TIAM2 BTN1A1 HLA-DMA ACP5 NFKBID CCL18 SCAMP5 CBFA2T3 RARA RTP4 WDR76 CD79B CXCR6 CRB2 MCM10 FYN
